Paper: PMC3812324
Source: Rummagene, which extracts columns of genes from supplementary tables. Genes are given as human symbols even where the study used another organism, and not in the table's order.

Column: tpj20133x1.doc-1-Unnamed_2
Caption: Click here for additional data file
Genes (8): SLC39A11 GRIN3A MYO10 MGAT1 LOX PPARGC1A JADE1 ADAM12

Column: tpj20133x1.doc-3-Unnamed_2
Caption: Click here for additional data file
Genes (9): CD44 GCLM ARPP19 MEF2C JAZF1 BCKDHB PHLDB1 COX4I1 CYP7B1

Column: tpj20133x1.doc-5-Unnamed_2
Caption: Click here for additional data file
Genes (16): PLCB4 IGF1 OR1G1 CA10 FBXO8 AGO2 CTNNA3 PPP1R12A CYP19A1 CDC14C ZNF626 NIPAL2 BCAT1 WDR37 PCDH15 ADGRG6

Column: tpj20133x1.doc-7-Unnamed_2
Caption: Click here for additional data file
Genes (19): STOX2 AGBL1 ZDHHC20 GDF3 GOLIM4 ASAH2 GRIN2A DAB2IP EYA2 IQGAP2 CHRM3 ERLIN1 OLIG3 ZBTB18 SLC35F1 TNRC6C NUDT12 ARRB1 PIEZO2
